Gene lists read by software from the paper's tables and supplementary files (Rummagene). Names were converted to human gene symbols, whatever the organism studied; row order is not kept.

Genes (5): GPRC5A CD55 CXCL1 TNS4 CKS1B
Column: ijms-19-00087.nxml--Target_Genes
Caption: experimental validation. The gene ontology of the selected target genes is as shown in **Table 4**  Gene ontology of selected target genes of miR-204CD55CKS1BCXCL1GPRC5ATNS4

Paper: PMC5796037
